Paper: PMC8953962
Source: Rummagene, which extracts columns of genes from supplementary tables. Genes are given as human symbols even where the study used another organism, and not in the table's order.

Column: 401_2022_2414_MOESM2_ESM.xlsx-Supplementary_Table_6-Supplementary_Table_6_Top_20_Proteins_Differentially_Expressed_in_the_Frontal_Cortex
Caption: Supplementary file2 (XLSX 5022 kb)
Genes (20): SLC25A4, DNA2, NDUFA8, TPM3, CD47, COX6B1, HBA1, SEPTIN6, HARS1, EIF2S1, CYB5B, CHMP4B, NDUFB4, RPL26L1, SUPV3L1, CA1, KATNAL1, PGM3, STOML2, TRAPPC6B

Column: 401_2022_2414_MOESM2_ESM.xlsx-Supplementary_Table_7-Supplementary_Table_7_Top_20_Proteins_Differentially_Expressed_in_the_Dentate_Gyrus
Caption: Supplementary file2 (XLSX 5022 kb)
Genes (20): APOA1, FGB, CFL2, PON2, HBB, AHNAK, SKP1, CYB5B, HSPA5, NCALD, CAMSAP3, CALCOCO1, FKBP2, PAXX, CA1, FGG, TOP1, SOD2, GATAD2B, HBA1

Column: 401_2022_2414_MOESM2_ESM.xlsx-Supplementary_Table_8-Supplementary_Table_8_Top_20_Proteins_Differentially_Expressed_in_the_Hippocampus
Caption: Supplementary file2 (XLSX 5022 kb)
Genes (20): HBA1, FGG, SNCA, SNCB, SHOC2, CACNA2D1, PCDH1, CADM3, A2M, GNAO1, APOA1, SEL1L, FGB, ICAM5, SLC3A2, HBB, FGA, MYH1, HMGCS1, NEGR1

Column: 401_2022_2414_MOESM2_ESM.xlsx-Supplementary_Table_9-Supplementary_Table_9_Significant_Proteins_Common_to_All_Brain_Regions
Caption: Supplementary file2 (XLSX 5022 kb)
Genes (6): HBB, FGB, HBA1, CADM3, ACTC1, HMGCS1
